Paper: PMC12577105
Gene lists read by software from the paper's tables and supplementary files (Rummagene). Names were converted to human gene symbols, whatever the organism studied; row order is not kept.

Column: 12951_2025_3794_MOESM1_ESM.docx-1-Gene
Genes (5): ACAN, ADAMTS5, GAPDH, MMP13, SOX9
